Paper: PMC12874903
Source: Rummagene, which extracts columns of genes from supplementary tables. Genes are given as human symbols even where the study used another organism, and not in the table's order.

Column: 12931_2025_3458_MOESM2_ESM.docx-0-Gene
Genes (11): BAX, BCL2, CASP3, CCND1, CDK2, CDKN1A, GAPDH, IL6, MKI67, RELA, TNF
